Source: Rummagene, which extracts columns of genes from supplementary tables. Genes are given as human symbols even where the study used another organism, and not in the table's order.

Genes (12): CALR, COL1A1, COL2A1, COL3A1, COL6A1, COL6A2, COL6A3, COL7A1, HSP90B1, HSPA5, PDIA2, PDIA4
Column: pbio.2005140.s008.xlsx-Negative-Protein
Caption: acid within their starting tripeptide, and position 2 prolines are rare (Fig 7 and **S2 Table**)  Accession number, species name, and brief surrounding sequence of representative species for each tripeptide from Fig 7.(XLSX)  Click here for additional data file

Genes (10): AMBN, AMELX, AMTN, DMP1, DSPP, ENAM, GH1, IBSP, PTH, SPP1
Column: pbio.2005140.s007.xlsx-Positive-Protein
Caption: acid size, charge, and hydrophobicity/hydrophilicity. A survey of mammalian DSPP starting tripeptides (Fig 1, **S1 Table**)  Accession number, species name, and brief surrounding sequence of representative species for each tripeptide from Fig 1.(XLSX)  Click here for additional data file

Paper: PMC6097701
